Gene lists read by software from the paper's tables and supplementary files (Rummagene). Names were converted to human gene symbols, whatever the organism studied; row order is not kept.

Genes (6): C2, C3, C4A, C5, C6, C7
Column: 41598_2025_Article_30660.nxml-Table_1-Class

Genes (5): C2, C3, C4A, C5, C6
Column: 41598_2025_Article_30660.nxml-Table_3-Class

Genes (11): C12orf57, C2, C3, C4A, C5, C6, C7, C9, PLAC8, SUPT20H, TEAD1
Column: 41598_2025_Article_30660.nxml-Table_6-Class

Genes (6): C2, C3, C4A, C5, C6, TEAD1
Column: 41598_2025_Article_30660.nxml-Table_7-Class

Genes (9): C12orf57, C2, C3, C4A, C5, C6, C7, C9, TEAD1
Column: 41598_2025_Article_30660.nxml-Table_8-Class

Paper: PMC12789626
